Paper: PMC11368115
Gene lists read by software from the paper's tables and supplementary files (Rummagene). Names were converted to human gene symbols, whatever the organism studied; row order is not kept.

Column: dddt-18-3903.nxml-Table_1-Gene
Genes (7): CLOCK, GAPDH, GSR, SOD2, BMAL1, RUNX2, BGLAP
